Gene lists read by software from the paper's tables and supplementary files (Rummagene). Names were converted to human gene symbols, whatever the organism studied; row order is not kept.

Genes (529): RPS7, EEF2, COX18, PHF12, RPS6, CHEK1, ARGFX, E2F6, MCM5, POLR1A, CHMP5, CCDC190, PRPF38A, RAN, EIF2S3, TAF7, SF3B4, PSMD12, SNRPD2, TARS1, RPL29, CPOX, POLD1, MRPS15, TOP3A, SMU1, HMBS, SMARCB1, MRPL12, SRSF7, MLST8, COX20, PTPN23, NIP7, MCM4, ATP6V1A, THRAP3, RPL37, RPS4X, RPS2, ABCG1, COX6C, ZNF675, MRPL51, PSMB4, BIRC7, H2BC13, PRPF6, LETM2, H2AC13, PSMD14, SPATA46, PSMD7, RPL7, PAICS, SON, SARS2, PHB2, FAM50A, TTC28, RPL4, SNAPC5, RPL10, VIRMA, SSU72, PUF60, CCT2, ATP1A2, KARS1, PI4KA, CFL1, DDB1, RPL37A, TBCA, POLR3K, GPN3, RUNX1, RPL13A, SMG8, CDCA8, PELO, MASTL, WDR7, RPL5, KIF11, PSMD13, HAUS6, TYMS, YARS2, NAA11, CTCF, MRPL41, NOP53, SDHB, DDX19A, POLE, RPS3, RPS19BP1, YRDC, RPS20, ATP6V1G2, RPL28, NDUFA6, MRPS11, FARSB, MAD2L2, MRPL44, MRPS23, PRELID3B, AQR, PSMC6, PPP1R11, CCT6A, NOC4L, CHMP4B, PPP1R10, TP53RK, ATF5, PHF14, RPLP2, PPP1R15B, NRF1, MRPS14, PRMT7, SNRPB, DNMT1, MRPL10, PSMA8, SAP18, HNRNPU, CYC1, MYC, MRPL36, BIRC5, ABCE1, DERL3, POT1, MRPS7, EXOSC9, RRM2, THOC2, AHCY, SF3B1, PSMD8, MVD, TPT1, YPEL5, PDRG1, STRAP, SMC4, MRPS16, DTYMK, MRPL18, RPL13, MIS18BP1, RNPC3, AVEN, VCP, ATP1B4, SNRNP200, CHMP2A, RPS21, IPO5, H2AC20, CHMP7, CCT4, ATP6V1E1, POLA2, PPP4C, SRSF1, COXFA4, ATP6V1E2, SNRPE, NEDD9, PAK1IP1, NSF, CTPS1, SMG6, USP37, HJURP, TUBB, RPL38, LETM1, SMG7, RPL26, PRPF8, POLR3H, CHERP, RPS8, IARS2, LRPPRC, RACK1, ZC3H18, CPSF4, ELOB, HTATSF1, THOC3, ZNF559, SF3A2, MRPL13, TOMM22, MRPL43, ATP1A1, OSGEP, SRSF8, NCAPH, RPS15A, RUVBL2, RPS9, SNRPG, TAF6, MCM3, STK24, SNU13, RPS13, MAD2L1, ADSL, CDC5L, MRPL35, VPS26A, FEN1, SNRPD1, EEF1A1, SMC6, NUDT21, MRPS12, UBL5, DPAGT1, RPS12, RRP9, MBTPS2, TIMM8A, COX6A1, TONSL, SART3, ZMAT5, RPS27A, COA7, RRP12, RARS2, IPO7, EARS2, CDC45, PGAM1, RPL27A, TUBA1B, BRWD1, EIF2S2, RPS29, RPL11, MRPL57, CKAP5, POLR2E, RPL19, GPN2, MRPL11, PSMD3, RRN3, PHF5A, CHAF1A, MRPL45, POLR3B, CLTC, NEDD1, COA8, FAU, CRLS1, DNM2, ACO2, NOP16, COX19, CEP192, SF3B3, UBE2N, HSPE1, PDCD11, HAMP, PPP1R7, RPL27, ZCRB1, TPR, TTC27, MYB, ATP6V1G1, UBA52, MBTPS1, HCFC2, HMGCR, CDC23, PIH1D1, EIF3F, SF3A1, RBM25, RSL1D1, TAF8, PRPF38B, GINS3, PGAM2, SSRP1, ABCG2, ISG20L2, UBE2M, EXOSC8, BCLAF3, NUP54, ATP5ME, PGAM4, SDHA, UQCRFS1, RPS24, POLR3A, SMC5, SF1, DDX50, PRPF19, FECH, MTBP, TTC29, DKC1, RPS11, PLRG1, DHODH, ZNF676, SLC25A3, SMC3, GATA4, LDB2, ARGLU1, H2BC11, BANF2, POLD3, IMPDH2, POLR2L, RCC1L, DDX23, THAP2, ZNF560, PPP1R9B, PHF13, GINS2, SNRPA1, MRPL14, RPS3A, EIF2S1, PRMT6, MRPL28, MRPS24, LDB3, USP5, ATP5F1E, WRAP73, NUTF2, CHMP6, PELP1, POLA1, GPX5, RAE1, RUVBL1, CEBPZ, POLR2G, USP6, RPL18A, TOMM20, DDX5, CFL2, COQ5, GATA5, RIOK1, PSMB2, RPL8, COX6A2, RPL18, CHEK2, SUPT6H, NFS1, ATP6V1G3, DDX24, WRAP53, HCFC1, CARS2, CCT3, RPL12, IPO8, LAS1L, ZNF674, DNAAF5, E2F8, EIF4A3, IFT80, HAUS5, NEDD8, MRPS22, NRDE2, DNM3, ACTB, CHCHD2, H2BC14, PGK1, RNGTT, GPN1, NDUFA5, CTPS2, SDHD, THOC6, RPL14, TSR3, LDB1, SNRPC, CASP2, KAT5, RPL9, RNASE8, KIF12, MRPS26, CRNKL1, LACTB, RPL3, MARS2, SLC25A5, PSMA7, CCT5, UBL7, RPL30, ESS2, MOG, THOC5, RPS25, CACTIN, RUNX2, PPP1R8, DERL2, TRDMT1, RPL6, AIRIM, THAP1, PCNA, COQ4, BCLAF1, EXOSC7, RPS10, SRSF3, UMPS, RBM27, ATF4, IDH3A, MRPL55, ATP1A3, KPNB1, EP400, RBM23, POLG, GGPS1, GPX6, PRMT5, GABPA, RBM26, CNIH4, PSTK, WDR77, SNRPD3, RPS15, RPL39, TRMT112, GATA3, EEF1A2, MRPS25, COX5A, SF3A3, MRPL39, E2F7, PSMG4, PSMB1, SMG1, RPS19, RPS14, GINS4, OGDH, EIF6, RUNX3, SF3B5, RPL32, STK3, RPS18, NAA10, DDX6, DDB2, SNRNP70, NCAPG2, TPI1, THOC1, CUL2, SLC25A4, BUD31, PET117, MRPS6, CHCHD1, TSR2, SEH1L, PGK2, RANGAP1, H3C13, CHCHD3, THOC7, POLD2, TNPO1, RPL17, POLR2K, DDX49, PSMB5, WDR55, CUL1, SF3B2, VPS25, RPL7A, MICOS10, ATP1B3, HNRNPK, IREB2, IMMT, SRSF2, BIRC6, HEATR1, GPX4, PSMD2, USP36, BANF1, MST1, DNAI4, RPL23A
Column: supp_gr.266924.120_Supplemental_Table_S4.xlsx-A_Jurkat_essential-MYB
Caption: Supplemental Material

Genes (232): RPL38, COXFA4, GPN1, ATP1A1, BUD31, FAM50A, HMBS, STRAP, TIMM8A, SMARCB1, RPL8, PELO, AQR, EXOSC7, EP400, POLE, MRPL10, NOC4L, SDHA, CCT2, EIF2S1, CHCHD1, MYC, CLTC, EIF4A3, PRPF19, RPL17, DDB1, AHCY, RPS10, POLR3A, UBL5, ZC3H18, RPL37A, PAICS, WDR7, RUNX1, CEP192, TUBA1B, PHF5A, PUF60, SNRNP200, PSMG4, RPS27A, POLD1, RPL37, BANF1, GINS2, FEN1, POLG, UMPS, FECH, CRLS1, SNRNP70, MTBP, CPOX, RAN, IMPDH2, COX18, PRPF6, RPL28, MAD2L1, THOC1, H2BC11, NOP16, SF3A1, POT1, CARS2, SF3B1, HCFC1, PRPF38B, E2F6, ACO2, HTATSF1, MRPL43, RPL27A, POLR2E, H2AC13, PI4KA, ZCRB1, RRM2, DDX19A, MRPL55, EIF6, WDR77, PPP1R10, MST1, RPS8, ABCG1, SAP18, TAF6, OGDH, SNRPB, COX6A1, RPS19BP1, SF1, PSMD12, GPX4, TRMT112, RAE1, GATA3, TSR2, CHERP, SMG6, MRPS14, BCLAF1, PDCD11, COX6C, TPT1, RSL1D1, CHEK1, SART3, POLR3K, TPR, DERL2, DNMT1, DHODH, PET117, TOMM22, HAMP, MCM3, RPS20, ATP6V1A, MASTL, MRPL41, PPP4C, SRSF1, PSMA7, NUTF2, RPS13, ATP1B3, SNU13, RNGTT, CDCA8, CCT4, GGPS1, HSPE1, TONSL, TTC27, DPAGT1, CTPS1, THOC5, MRPL12, EIF3F, H2BC14, RPL18A, SMU1, PRMT5, ELOB, SF3A2, DKC1, RPL4, SMC4, POLR2G, RCC1L, RPS29, NAA10, POLR1A, LDB1, PGK1, MRPL18, RPL23A, SF3B3, SLC25A3, CDC5L, MARS2, ADSL, PPP1R15B, RPS2, NUP54, ATP6V1G1, UBE2M, H2AC20, SSRP1, EEF2, RPS18, POLR3H, LAS1L, SNRPD1, CFL1, RPL26, RUVBL1, SMC3, AIRIM, TUBB, SMG1, PPP1R7, DTYMK, KPNB1, POLR2K, SDHD, RPL7A, GABPA, RRP9, COA7, HNRNPU, OSGEP, POLR2L, SNRPA1, LRPPRC, TYMS, SDHB, NIP7, CHMP2A, POLA1, DNM2, ACTB, PRPF38A, MICOS10, COX5A, RPS15A, ABCE1, RPS3A, PAK1IP1, PDRG1, PRPF8, TPI1, KIF11, RPL11, RPL12, SNRPG, IDH3A, ATP5ME, EEF1A1, SON, YARS2, NOP53, DDX5, MLST8, MRPS23, CTCF, MRPS11
Column: supp_gr.266924.120_Supplemental_Table_S4.xlsx-B_Jurkat_pref_essential-MYB
Caption: Supplemental Material

Genes (37): BUD31, PSMA7, PRPF6, ABCE1, ACTB, GGPS1, SF3A2, PAICS, SART3, PGK1, EEF2, GATA3, EEF1A1, DDX5, HNRNPU, RPL28, MYB, POLR2L, PPP1R15B, HCFC1, MRPL18, MASTL, TYMS, AIRIM, RUNX1, SMC4, HSPE1, SON, SSRP1, CTCF, MYC, POLG, LDB1, RRM2, KIF11, CDCA8, CFL1
Column: supp_gr.266924.120_Supplemental_Table_S4.xlsx-C_Preferentially_with_broad-RPL26
Caption: Supplemental Material

Genes (57): AKT1, DLX4, BARX2, KRAS, MYB, HOXA3, HLX, NRAS, NKX2-4, CABCOCO1, HOXA5, MTOR, NKX3-2, MYC, TLX3, BMI1, LBX2, MSX2, VENTX, JAK3, HOXA6, NKX2-2, HOXA7, NKX2-5, HOXA4, LCK, HOXA13, STAT5B, HOXA10, LMO2, NKX3-1, MEF2C, PIK3CA, MLLT10, LMO1, HMX3, FLT3, HOXA11, HOXA9, NKX2-1, CD59, NKX2-3, HHEX, SPI1, TLX1, JAK1, NKX6-2, EMX2, TAL1, JDP2, TLX2, NOTCH1, ABL1, NANOG, LYL1, IL7R, BARHL1
Column: supp_gr.266924.120_Supplemental_Table_S5.xlsx-A_oncogenes-Gene_name
Caption: Supplemental Material

Genes (93): USP9X, PTPN11, PIK3CD, ASXL2, WT1, DDX3X, CTCF, EED, SF3B1, CDKN2B, CCND2, BCORL1, RB1, PBRM1, TBL1XR1, NF1, KIT, FBXO28, RUNX1, NOTCH3, ZMYM3, EP300, TSPYL2, CDKN2A, CREBBP, RPL10, BRCA2, FBXW7, DNM2, MYCN, PTPN2, SUZ12, XPO1, FAT1, UTY, BCL2L11, IKZF1, ATM, U2AF1, BRAF, ZFP36L2, NCOR1, CDKN2C, ASXL1, MSH6, RPL5, ETV6, GNB1, ARID1A, DHX15, SH2B3, GATA2, USP7, KMT2D, BCL11B, CNOT3, BAZ1A, PIK3R1, LEF1, KMT2C, SETD2, HUWE1, PTPRC, JAK2, RPL22, MGA, EZH2, CCND3, CDKN1B, TP53, ORAI1, PDCD4, PHF6, DNMT3A, CSDE1, GATA3, SMARCA4, PHIP, PTEN, ZBTB7A, SP140L, RAD21, UBE2I, STAG2, BCOR, SMC3, TRRAP, LETM1, B2M, EWSR1, MED12, ERG, IDH2
Column: supp_gr.266924.120_Supplemental_Table_S5.xlsx-B_Tumor_suppressor-Gene
Caption: Supplemental Material

Genes (225): THEMIS, TMSB4X, KLF12, GXYLT2, ADA, NAP1L4, FGF9, PPP1R9B, CD47, GNB1, GYPC, SRRM2, AEBP1, MOCS1, PRKCQ, SCD, MND1, XPO1, UCP2, TOB2, MYH9, STAM, SMAD3, HNRNPD, EVL, FMNL1, TMED3, MIDEAS, IDH2, SMARCA2, SPTBN1, ARID1B, TNPO2, FNBP1, HIVEP3, NRN1, ITGA4, SLC1A5, INPP5D, TMEM97, JARID2, CLEC2B, JADE1, TRIM8, INPP4A, FRYL, GRK6, KCMF1, TM7SF3, ALDOA, MGAT1, ZBTB7B, STK39, HIVEP2, TCF7, ALDH1A2, PGK1, PRKD2, HUWE1, PTP4A2, ZIC2, ANXA2R, POLG, PIGV, SGMS1, ORAI2, FOXN3, IRF2BP2, WDR1, E2F3, CDCA7, USP7, CAPN15, RHOH, SIVA1, IFI16, TGIF1, CCND3, APBB1IP, SMAD6, ARID5B, MLXIP, ZAP70, CD1E, RNASEH2B, MNT, CAMK4, GUK1, RHOG, HNRNPL, NR4A3, LMO4, BCL11A, LDB1, ABTB3, BCR, IGF2BP3, PTCH1, CLUH, UBA1, PKM, CSDE1, PLCG1, PPP6R1, HDGFL2, EDEM1, SRPK1, RAB40C, MID1IP1, IVNS1ABP, PRKCA, NFE2L1, USP25, VPS13C, PIEZO1, TBL1XR1, TLE3, ACSF3, TOX, MBP, PLEKHF1, SIAH2, AFF1, RCSD1, KDM6B, GALNT2, MAP4K4, LCP1, GRK3, SETD5, STIM1, CTDP1, ZNF367, TAL1, LRRFIP1, MAT2B, YBX1, H3C4, CHD4, RCC2, TMEM243, RCC1, MIDN, LDLRAD4, SIN3A, CTBP1, HNRNPU, RNF213, SLC38A1, FYN, RALY, STT3B, MAPKAPK5, RORA, CSK, ATP2B4, RFX3, MYC, ENO1, ILF3, CYFIP2, ZNFX1, ERGIC1, CCND2, ATP2A3, ARID1A, INSIG1, ALKBH5, TICRR, GLB1L3, WDR74, SEPTIN9, TMEM131L, MLLT3, MYCN, SLBP, JADE2, FIBP, UBE2H, BORCS6, HMGN4, MBNL2, SOX11, IRX5, SSBP3, GRK2, ATG16L2, TRIM7, CEBPE, SASH3, IKZF2, SOX12, STAG2, ETS1, MAML3, USP44, VIM, MXI1, RB1, SHQ1, MAP2K3, DCAF12, IGF2BP1, BMP4, RTN4, LRP8, ACBD5, ADCYAP1, IRF1, RASA3, PFKFB3, BCL11B, SYK, SSRP1, ANP32B, CD48, GRK5, CCDC88C, SHF, FOXP1, KMT2E, ARHGDIB, GLRX5, MPRIP, IKZF1
Column: supp_gr.266924.120_Supplemental_Table_S6_.xlsx-Feuil1-Supplemental_Table_S6_Gene_expression_and_H3K4me3_changes_at_BH4D_associated_genes_after_PBIT_treatment_in_Jurkat_cells
Caption: Supplemental Material

Paper: PMC9341507
